Paper: PMC11589483
Source: Rummagene, which extracts columns of genes from supplementary tables. Genes are given as human symbols even where the study used another organism, and not in the table's order.

Column: fphar-15-1464626.nxml-TABLE_1-Compound
Genes (8): CA2 CA3 CA4 CA5A CA6 CA7 CA8 CA9
